Paper: PMC10298450
Source: Rummagene, which extracts columns of genes from supplementary tables. Genes are given as human symbols even where the study used another organism, and not in the table's order.

Column: genes-14-01289.pdf-2-Codon
Genes (9): GUCY2C, TGM2, GAA, GCG, GCA, TBX1, QPCT, GLYAT, GLS

Column: genes-14-01289.pdf-4-GCA
Genes (6): GCG, GLS, QPCT, GAA, GLYAT, GUCY2C
